Gene lists read by software from the paper's tables and supplementary files (Rummagene). Names were converted to human gene symbols, whatever the organism studied; row order is not kept.

Genes (12): OR5K1, OR1A1, OR2T4, OR2W1, OR8D1, OR5A1, OR7D4, OR52D1, OR1D2, OR2J3, OR5M3, OR1G1
Column: 41538_2026_1029_MOESM1_ESM.pdf-20-Protein

Paper: PMC13809235
